Gene lists read by software from the paper's tables and supplementary files (Rummagene). Names were converted to human gene symbols, whatever the organism studied; row order is not kept.

Genes (21): TRIM36, DLX1, FGF9, NRIP1, EPC2, SH2D4B, RAB3A, LBX1, ANKRD34A, OTX1, FGD4, ATXN7L2, PLAG1, PDX1, KLF9, BTN1A1, ZNF333, USP27X, MYORG, GAS1, KCNJ2
Column: 13072_2015_21_MOESM4_ESM.docx-0-Gene_Name

Genes (51): SIX1, HOXA7, ASPH, PAX6, TCF7L1, GAS1, ALX4, ACVR2A, EFNB1, HOXC6, SMO, LHX2, AXIN2, BMPR2, SMAD6, RAB23, NODAL, KIF3A, FRAT1, WNT1, HES7, GDF11, DLX2, HHEX, CCN1, LFNG, NR2F2, GLI1, DLL1, SIX3, BMPR1A, NEUROD1, SMAD5, NKX3-1, MIB1, GATA4, PKD2, HOXA1, DLX1, HIPK1, FOXJ1, HOXA5, KIF3B, TULP3, TGFBR2, CYP26B1, TGFBR1, CTNNBIP1, ARL6, FLT1, LRP6
Column: 13072_2015_21_MOESM6_ESM.docx-0-Gene

Paper: PMC4572612
